Paper: PMC7376100
Gene lists read by software from the paper's tables and supplementary files (Rummagene). Names were converted to human gene symbols, whatever the organism studied; row order is not kept.

Column: 41467_2020_17269_MOESM7_ESM.xlsx-Fig_4c-Unnamed_0
Genes (6): DNMT3L, NANOG, TFCP2L1, DNMT3B, KLF4, DNMT3A

Column: 41467_2020_17269_MOESM7_ESM.xlsx-Fig_5b-H3K4me3_Bivalent_Hypermethylated; 41467_2020_17269_MOESM7_ESM.xlsx-Fig_5c-H3K27me3_Bivalent_Hypermethylated
Genes (9): TRPC4, LIN9, DLX5, SLC17A9, WTIP, PITX1, COL11A1, SIM1, DPP6
